Paper: PMC12406929
Gene lists read by software from the paper's tables and supplementary files (Rummagene). Names were converted to human gene symbols, whatever the organism studied; row order is not kept.

Column: bmjment-28-1-s001.pdf-9-Unnamed_0
Genes (6): RPS16 RPS19 RPS15 RPS18 RPS17 RPS20
